Paper: PMC7340297
Source: Rummagene, which extracts columns of genes from supplementary tables. Genes are given as human symbols even where the study used another organism, and not in the table's order.

Column: pone.0235702.s004.docx-0-Gene
Caption: from patients with RA and age-matched healthy control volunteers using TaqMan probes (Life Technologies; **S3 Table**)  Genes selected to be quantified by TaqMan probes in RA patients.(DOCX)  Click here for additional data file
Genes (18): CTSL, EIF4EBP1, FOXO1, HMBS, IL10, IL6, IRS1, MSTN, MT1A, NTRK1, PDK4, PPARGC1A, PPARGC1B, PSMA3, TFAM, TRIM63, UCP3, VEGFA
